Paper: PMC7403297
Gene lists read by software from the paper's tables and supplementary files (Rummagene). Names were converted to human gene symbols, whatever the organism studied; row order is not kept.

Column: 41398_2020_958_MOESM5_ESM.xlsx-ClinAD-Gene
Caption: six proteins significant at FDR < 0.1 were NCAN, BCAN, CTSS, MSR1, MDGA1, and CPA**2**  Supplementary Table 2
Genes (7): EPHA10, THPO, SPON2, PRELP, CARHSP1, CPM, EZR

Column: 41398_2020_958_MOESM5_ESM.xlsx-B_amyloid-Gene
Caption: six proteins significant at FDR < 0.1 were NCAN, BCAN, CTSS, MSR1, MDGA1, and CPA**2**  Supplementary Table 2
Genes (24): CD200, EPHA10, TNFRSF12A, MDGA1, ECE1, THPO, PLXNB3, ROBO2, CARHSP1, CPM, PLXNB1, EZR, PRELP, SPON2, SORT1, PGF, NDRG1, TF, RGMA, STK4, AARSD1, NXPH1, DDR1, FGFR2

Column: 41398_2020_958_MOESM5_ESM.xlsx-Cognitive_decilne_CogDec-Gene
Caption: six proteins significant at FDR < 0.1 were NCAN, BCAN, CTSS, MSR1, MDGA1, and CPA**2**  Supplementary Table 2
Genes (27): TNFRSF12A, PRELP, EZR, CD200, TMPRSS5, VWC2, NXPH1, SFRP1, CPM, PLXNB1, SPON2, SORT1, EPHA10, PLXNB3, THPO, MDGA1, CARHSP1, ECE1, TGM2, FGFR2, AARSD1, CD302, TF, CTF1, NAA10, FKBP5, ROBO2

Column: 41398_2020_958_MOESM8_ESM.xlsx-PTSDMCI-Protein
Caption: top 37 proteins associated with PTSD–MCI at P < 0.1 listed in Supplementary Table **6**  Supplementary Table 6
Genes (32): MMP12, EDA2R, GGT5, RGMA, MDGA1, CD302, NCAN, ATP6V1F, ACVRL1, PVR, MSR1, CTSS, PHOSPHO1, PRELP, EPHA10, DUSP3, PRSS27, NXPH1, REN, KIR2DL3, FLRT2, DDR1, EFNA4, FGFR2, ADM, CPA2, CADM3, KITLG, AARSD1, GPNMB, BCAN, TUBGCP5

Column: 41398_2020_958_MOESM8_ESM.xlsx-PTSDonly-Protein
Caption: top 37 proteins associated with PTSD–MCI at P < 0.1 listed in Supplementary Table **6**  Supplementary Table 6
Genes (46): GSTP1, IFI30, IFNL1, BCAN, TNFRSF21, CD302, CTSC, PPP3R1, MSR1, NRP2, DSG3, KITLG, AGRP, ACVRL1, PLXNB1, DEFB4A, ATP6V1F, PRTG, DUSP3, SLAMF7, SMOC1, NPPB, SMOC2, SCARB2, CCL27, MDGA1, CD4, CTF1, DDR1, EFNA4, FLRT2, PHOSPHO1, GGT5, PSG1, VWC2, PVR, LAYN, CTSS, MMP7, CDH6, REN, DRAXIN, SCARA5, FOLR2, CD200, DECR1

Column: 41398_2020_958_MOESM8_ESM.xlsx-MCIonly-Protein
Caption: top 37 proteins associated with PTSD–MCI at P < 0.1 listed in Supplementary Table **6**  Supplementary Table 6
Genes (32): CDH15, SMOC2, NCAN, CTSS, BCAN, GPNMB, CPA2, SCARB2, ATP6V1F, ABHD14B, MERTK, EPHA10, MDGA1, LXN, PVR, GLO1, PPP3R1, SMPD1, UBE2F, IL15, NDRG1, CD200, NRP2, IFNL1, SORT1, TPPP3, CLSTN1, CRIPTO, SCGB1A1, FLRT2, VEGFD, CD63

Column: 41398_2020_958_MOESM6_ESM.xlsx-PathoAD-Gene
Caption: Supplementary Table 3
Genes (22): HSP90B1, RGMA, TNFRSF12A, ECE1, GLO1, ADAM15, PGF, EZR, PLXNB3, TF, NPM1, CARHSP1, CTF1, SPON2, CD200, SORT1, THPO, NAA10, PRELP, CPM, PLXNB1, MDGA1

Column: 41398_2020_958_MOESM6_ESM.xlsx-ClinAD-Gene
Caption: Supplementary Table 3
Genes (25): FKBP5, NMNAT1, SORT1, SPON2, HSP90B1, CTF1, GPNMB, NAA10, CPM, VWC2, EPHA10, DCN, THPO, SFRP1, MDGA1, PLXNB1, CD200, NBL1, TF, NXPH1, ROBO2, PRELP, EZR, ECE1, CARHSP1

Column: 41398_2020_958_MOESM6_ESM.xlsx-B_amyloid-Gene
Caption: Supplementary Table 3
Genes (37): ADAM15, TF, TMPRSS5, WWP2, THBS2, SCARB2, PLXNB1, FGFR2, NAA10, ADM, ECE1, STK4, NXPH1, HAGH, TNFRSF12A, CPM, AARSD1, PFDN2, PLXNB3, SORT1, THPO, PGF, SFRP1, FKBP5, SPON2, ROBO2, EIF4B, CD63, NDRG1, CARHSP1, EZR, CD200, PRELP, MDGA1, DDR1, EPHA10, RGMA

Column: 41398_2020_958_MOESM6_ESM.xlsx-Tau_tangles-Gene
Caption: Supplementary Table 3
Genes (18): PLXNB3, THPO, ASGR1, PRELP, GLO1, CPM, PGF, CTF1, CD200, AKT1S1, TMPRSS5, MDGA1, SCARF2, MANF, ECE1, SPON2, FKBP5, HSP90B1

Column: 41398_2020_958_MOESM6_ESM.xlsx-Cognitive_decilne_CogDec-Gene
Caption: Supplementary Table 3
Genes (43): HSP90B1, MERTK, IL3RA, TNFRSF12A, CPM, PRELP, FKBP5, NBL1, ROBO2, PLXNB1, TF, MDGA1, CETN2, VWC2, SORT1, EZR, CD302, BCAN, GLO1, NEFL, NAA10, AARSD1, THPO, NCAN, NXPH1, CXCL1, EPHA10, DDR1, BOC, SPON2, NDRG1, CD200, CD63, CTF1, SFRP1, ISLR2, CARHSP1, TGM2, TMPRSS5, FGFR2, PLXNB3, NPM1, ECE1

Column: 41398_2020_958_MOESM7_ESM.xlsx-Mehta_Childhood_Trauma-Gene
Caption: Monte-Carlo experiment. On the other hand, subset analysis of PTSD-only cases versus controls identified 2**4**  Supplementary Table 4
Genes (9): CARHSP1, CD4, CD33, CLSTN1, CD84, FOLR2, CD200, NAA10, MANF

Column: 41398_2020_958_MOESM7_ESM.xlsx-Neylan_Assault_Trauma-Gene
Caption: Monte-Carlo experiment. On the other hand, subset analysis of PTSD-only cases versus controls identified 2**4**  Supplementary Table 4
Genes (6): FUT8, SRP14, CD4, CLEC1B, PLA2G10, PRTG

Column: 41398_2020_958_MOESM7_ESM.xlsx-Segman_Emergency_Room_Trauma-Gene
Caption: Monte-Carlo experiment. On the other hand, subset analysis of PTSD-only cases versus controls identified 2**4**  Supplementary Table 4
Genes (7): EIF4B, WWP2, NAA10, CXCL1, ATP6V1F, MSR1, PAPPA

Column: 41398_2020_958_MOESM7_ESM.xlsx-Mehta_Interpersonal_Trauma-Gene
Caption: Monte-Carlo experiment. On the other hand, subset analysis of PTSD-only cases versus controls identified 2**4**  Supplementary Table 4
Genes (7): CD4, SMPD1, GZMA, CD200, LXN, NMNAT1, DPEP2

Column: 41398_2020_958_MOESM7_ESM.xlsx-Breen_Combat_Trauma-Gene
Caption: Monte-Carlo experiment. On the other hand, subset analysis of PTSD-only cases versus controls identified 2**4**  Supplementary Table 4
Genes (6): TBCB, AKT1S1, VSIG2, LEPR, PLXNB3, SIGLEC1
